Source: Rummagene, which extracts columns of genes from supplementary tables. Genes are given as human symbols even where the study used another organism, and not in the table's order.

Genes (23): ATP7A, CARD14, COL7A1, CTSC, FLCN, FLG, IKBKG, KRT14, KRT5, KRT6A, KRT6B, KRT9, LAMB3, LIPH, LYST, NTRK1, PITX2, PTPN11, SERPINB7, STS, TGM1, TSC1, TSC2
Column: mmc1.pdf-1-TSC2

Paper: PMC11613558
